Source: Rummagene, which extracts columns of genes from supplementary tables. Genes are given as human symbols even where the study used another organism, and not in the table's order.

Genes (39): HOXB2, HOXB3, HOXD13, HOXA2, HOXB8, HOXB6, HOXD12, HOXC11, HOXA7, HOXB9, HOXB13, HOXC5, HOXA5, HOXD10, HOXC12, HOXB7, HOXB1, HOXB4, HOXD4, HOXA1, HOXC13, HOXB5, HOXD3, HOXC10, HOXD9, HOXC4, HOXA3, HOXA11, HOXA13, HOXA6, HOXD1, HOXD8, HOXD11, HOXA10, HOXC8, HOXA4, HOXC9, HOXC6, HOXA9
Column: Table_3.XLSX-diff-gene
Caption: Results of differential expression analysis in all HOX genes  Click here for additional data file

Paper: PMC7982851
